Gene lists read by software from the paper's tables and supplementary files (Rummagene). Names were converted to human gene symbols, whatever the organism studied; row order is not kept.

Genes (473): FOXL2 HSFY2 THRB PBX3 CDX2 GMEB1 NKX3-2 ZFP64 FOXF1 SOX14 ZNF835 PITX2 MAX NKX6-3 ARID4A ZNF626 ISL1 KLF11 FERD3L ZNF770 HNF4G ZNF627 FOXD4L3 YBX1 TGIF2LX NKX2-2 PROX1 KLF6 NR4A3 ZNF92 ZNF391 CREM MYOD1 ZNF532 KLF3 BARHL2 L3MBTL4 ZNF599 FOXQ1 HNF4A PITX1 NKX2-6 FOXB1 ZNF711 ZNF560 NFE2L3 HEY1 ZHX2 NPAS4 GLI2 SOX8 STAT4 FOXD4 ZFP28 BATF3 INSM2 SATB1 ZFPM2 ZSCAN25 ZBTB35 ZNF507 ETV6 ZBTB20 HAND2 FOXC1 PKNOX2 ZNF100 ZNF805 ZBTB10 NEUROD6 ZNF492 ARID1B SALL1 OLIG3 PIAS2 HIVEP2 SOX3 MYCN MSC SP2 IKZF2 ZNF469 ZNF460 FOS SP6 MBD2 KLF13 ZNF175 ZNF705B ZFY ZNF648 GTF2IRD1 ZNF496 CERS3 ZNF676 ZNF582 ZNF208 MEF2D NR2E1 ZBED2 ZNF195 NR2F2 LMX1B ZMIZ1 PRDM9 ZFP14 TBX18 FOXN3 TBXT NFIA NR1D2 ZNF471 ZBTB21 PRDM1 TLX1 KLF4 ZNF528 ARID2 GATA5 ZNF827 ZNF729 OLIG1 TFAP4 POU5F1B KDM5D ZKSCAN2 IRF2 PRRX1 RORA PAX6 ID3 RFX3 EMX2 CEBPB JARID2 ZNF705A IRX5 HOXA13 KAT7 KLF15 CDC5L NFKB1 ZNF574 ATOH7 PRDM10 MSX2 ZNF181 MYC ZNF33B TCF12 ZNF454 NR4A1 RORB ASCL1 HOXC4 ZNF664 KDM5C HEY2 ST18 FLI1 NR3C1 EHF NRF1 DBX1 ZNF621 CEBPA GATA4 FOXD4L1 ZNF397 SOX6 SMAD3 SP8 ZNF573 TBX3 ZFAT AHR EVX1 ZNF674 HLF RFX8 HOXB13 ONECUT3 ZNF567 SATB2 ARNT2 TERB1 ELF5 ZNF584 ZNF473 TBX15 ZNF624 ZNF605 HOXD3 ZNF219 TBX20 ZNF516 ONECUT2 ZNF536 ZKSCAN8 ZNF99 ZNF772 PATZ1 PPARA TSHZ3 DMRTB1 NFIB TEAD1 NKX6-1 MEOX2 ETS2 ZNF846 ZBTB42 TEAD2 FOXP3 TGIF1 TBX5 FOXO1 THAP12 MAF BMAL1 OSR2 NKX2-3 ZEB1 REL ZFP37 RBPJ FOXO3 FOSL2 NR5A2 ZNF669 ZNF875 ZNF730 DLX2 ZNF445 BCL11B MEOX1 PHOX2B SOX5 ZNF213 EBF2 ZFP90 IKZF1 RARB RUNX1 FOXP1 NR3C2 OSR1 ZNF35 BHLHE40 NCOR2 ZNF98 SOX9 TFAP2A FOXN4 ZBTB37 AFF4 TEAD4 ID4 ZBTB14 ZNF84 TWIST2 FOXD2 IRX1 MYSM1 ZNF800 TOX3 FOXE1 ATF3 ZNF691 ZNF25 FOXP4 BCL11A SP5 IRX2 SOX13 TCF4 ETV1 ZNF30 VAX1 BARX1 ZNF726 ZNF572 ZNF423 ZNF236 DMTF1 ZNF24 ZNF639 ZEB2 ETS1 ZNF521 ZNF506 ZNF440 ZNF616 NFYB PAX1 MEIS1 ZNF740 BARX2 ZNF66 HMGA2 ZNF429 BBX ZNF461 GATA6 E2F6 ZNF564 DLX3 GATA3 ZSCAN2 ZNF251 POU2F1 FOXG1 ZNF667 POU3F2 ZNF716 ZNF721 ESRRB EBF1 BHLHE23 SOX21 ZNF41 POU3F1 MITF SIX1 VAX2 ZNF793 VDR BHLHE22 HSFY1 ZNF134 SOX1 ZNF85 TOX2 LCORL SOX2 SP9 RHOXF1 ZNF644 HELT NEUROD1 ZBTB49 TSC22D2 SMAD7 SIX2 ZNF93 DMRTA1 MEF2C MECOM HES4 ZBTB18 HLX JDP2 RUNX3 HES1 RXRA HMG20A ZNF32 ISL2 MSX1 UNCX ETV3 NR4A2 EN2 ZNF383 CREB3L1 TOX BACH2 GRHL2 PINX1 ALX4 ZNF724 HIVEP1 ASCL4 POU3F3 PRDM5 PAX5 ZFHX4 ZNF222 HAND1 ZNF426 ZNF407 ZFHX3 IRX6 KLF17 SALL4 GSC ZFP62 ZNF257 NFIL3 IRX3 TSHZ1 ZNF565 ZNF396 EBF3 RREB1 DPRX FOXA1 DMRT2 IRX4 TFAP2C NR6A1 ZNF366 HMGXB4 ZBTB44 NFATC1 YY1 NKX1-1 NEUROD4 GLI3 LBX1 ZNF493 ZNF646 CREBL2 FOXD4L4 ZNF322 KLF7 ZNF45 ZNF254 MGA GTF3A ZIC1 OTX2 POU5F1 HES6 ZNF133 ARID3B ZSCAN10 ZNF91 KLF12 MEIS2 EOMES JUN JUNB ZNF705G SP3 ONECUT1 FOXD3 FOXA2 HMX1 TGIF2LY EN1 SHOX2 HOXC8 ZNF281 ZNF132 HIF1A LHX8 MAFB ZBED4 TFCP2L1 IRF8 TRPS1 FOXJ2 ZNF479 TBX2 VEZF1 SOX11 TP63 TCF21 RBAK ELK3 THAP4 PROP1 RFX7 ZNF596 SIX3 ZNF76 TFAP2D ZNF248 MYRF MNX1 ZNF777 NPAS2
Column: supp_gad.298018.117_Supplemental_Table_S1.xlsx-Mouse-Unnamed_5
Caption: Supplemental Material

Paper: PMC5458756
